Paper: PMC13768193
Source: Rummagene, which extracts columns of genes from supplementary tables. Genes are given as human symbols even where the study used another organism, and not in the table's order.

Column: 41591_2026_4648_MOESM4_ESM.xlsx-S1_meno_stage_UCSB-Table_S1_Results_of_pairwise_contrasts_testing_differences_in_protein_levels_by_menopause_stage_from_age-adjusted_ANCOVAs_UCSB_HAS
Genes (111): ACHE, AGRN, ANXA5, APOE, ARSA, BACE1, BASP1, BDNF, CALB2, CCL11, CCL13, CCL17, CCL2, CCL22, CCL26, CCL3, CCL4, CD40LG, CD63, CHI3L1, CHIT1, CNTN2, CRH, CRP, CSF2, CST3, CX3CL1, CXCL1, CXCL10, CXCL8, DDC, ENO2, FABP3, FCN2, FGF2, FLT1, FOLR1, GDF15, GDI1, GDNF, GFAP, GOT1, HBA1, HTT, ICAM1, IFNG, IGF1R, IGFBP7, IL10, IL13, IL15, IL16, IL17A, IL18, IL2, IL33, IL4, IL5, IL6, IL6R, IL7, IL9, KDR, KLK6, MAPT, MDH1, MME, MSLN, NEFH, NEFL, NGF, NPTX1, NPTX2, NPTXR, NPY, PARK7, PDGFRB, PDLIM5, PGF, PGK1, POSTN, PRDX6, PSEN1, REST, RUVBL2, S100A12, S100B, SAA1, SFRP1, SFTPD, SLIT2, SMOC1, SNAP25, SNCA, SOD1, SQSTM1, TAFA5, TARDBP, TEK, TIMP3, TNF, TREM1, TREM2, UBB, VCAM1, VEGFA, VEGFD, VGF, VSNL1, YWHAG, YWHAZ

Column: 41591_2026_4648_MOESM4_ESM.xlsx-S2_cors_with_age-Table_S2_Pearson_correlations_of_levels_of_16_menopause-related_proteins_with_age_in_women_and_men_UCSB_HAS; 41591_2026_4648_MOESM4_ESM.xlsx-S3_sex_diffs-Table_S3_Sex_differences_in_levels_of_16_menopause-related_proteins_in_linear_models_adjusted_for_age_UCSB_HAS; 41591_2026_4648_MOESM5_ESM.xlsx-Fig1D_PC1_loadings-Protein; 41591_2026_4648_MOESM6_ESM.xlsx-Sheet_1-Protein
Genes (14): ACHE, BACE1, BDNF, CCL11, CCL13, CCL2, CCL26, CD63, CNTN2, CXCL1, IGF1R, IGFBP7, SNAP25, TEK

Column: 41591_2026_4648_MOESM4_ESM.xlsx-S12_aging_AD_dem-Table_S12_Associations_of_menopause-related_proteins_with_incident_AD_dementia_in_women_in_the_UKB_from_Cox_models_adjusted_for_age
Genes (13): ACHE, BDNF, CCL11, CCL13, CCL2, CCL26, CD63, CNTN2, CXCL1, IGF1R, IGFBP7, SNAP25, TEK

Column: 41591_2026_4648_MOESM4_ESM.xlsx-S16_Protein_lists-S16_Protein_lists_for_each_cohort; 41591_2026_4648_MOESM4_ESM.xlsx-S16_Protein_lists-Unnamed_9
Genes (116): ACHE, AGRN, ANXA5, APOE, ARSA, BACE1, BASP1, BDNF, CALB2, CCL11, CCL13, CCL17, CCL2, CCL22, CCL26, CCL3, CCL4, CD40LG, CD63, CHI3L1, CHIT1, CNTN2, CRH, CRP, CSF2, CST3, CX3CL1, CXCL1, CXCL10, CXCL8, DDC, ENO2, FABP3, FCN2, FGF2, FLT1, FOLR1, GDF15, GDI1, GDNF, GFAP, GOT1, HBA1, HTT, ICAM1, IFNG, IGF1R, IGFBP7, IL10, IL13, IL15, IL16, IL17A, IL18, IL1B, IL2, IL33, IL4, IL5, IL6, IL6R, IL7, IL9, KDR, KLK6, MAPT, MDH1, MME, MSLN, NEFH, NEFL, NGF, NPTX1, NPTX2, NPTXR, NPY, NRGN, PARK7, PDGFRB, PDLIM5, PGF, PGK1, POSTN, PRDX6, PSEN1, PTN, REST, RUVBL2, S100A12, S100B, SAA1, SFRP1, SFTPD, SLIT2, SMOC1, SNAP25, SNCA, SNCB, SOD1, SQSTM1, TAFA5, TARDBP, TEK, TIMP3, TNF, TREM1, TREM2, UBB, UCHL1, VCAM1, VEGFA, VEGFD, VGF, VSNL1, YWHAG, YWHAZ

Column: 41591_2026_4648_MOESM4_ESM.xlsx-S16_Protein_lists-Unnamed_3
Genes (121): ACHE, AGRN, ANXA5, APOE, ARSA, BACE1, BASP1, BDNF, C1QA, CALB2, CCL11, CCL13, CCL17, CCL2, CCL22, CCL26, CCL3, CCL4, CD40LG, CD63, CHI3L1, CHIT1, CNTN2, CRH, CRP, CSF2, CST3, CX3CL1, CXCL1, CXCL10, CXCL8, DDC, ENO2, FABP3, FCN2, FGF2, FLT1, FOLR1, GDF15, GDI1, GDNF, GFAP, GOT1, HBA1, HTT, ICAM1, IFNG, IGF1R, IGFBP7, IL10, IL13, IL15, IL16, IL17A, IL18, IL1B, IL2, IL33, IL4, IL5, IL6, IL6R, IL7, IL9, KDR, KLK6, MAPT, MDH1, MME, MMP9, MSLN, NEFH, NEFL, NGF, NPTX1, NPTX2, NPTXR, NPY, NRGN, PARK7, PDGFRB, PDLIM5, PGF, PGK1, POSTN, PRDX6, PSEN1, PTN, REST, RUVBL2, S100A12, S100B, SAA1, SDC1, SFRP1, SFTPD, SLIT2, SMOC1, SNAP25, SNCA, SNCB, SOD1, SQSTM1, TAFA5, TARDBP, TEK, TGFB1, TIMP2, TIMP3, TNF, TREM1, TREM2, UBB, UCHL1, VCAM1, VEGFA, VEGFD, VGF, VSNL1, YWHAG, YWHAZ

Column: 41591_2026_4648_MOESM4_ESM.xlsx-S16_Protein_lists-Unnamed_6
Genes (112): ACHE, AGRN, ANXA5, APOE, ARSA, BACE1, BASP1, CALB2, CCL11, CCL13, CCL17, CCL2, CCL22, CCL26, CCL3, CCL4, CD40LG, CD63, CHI3L1, CHIT1, CNTN2, CRH, CRP, CSF2, CST3, CX3CL1, CXCL1, CXCL10, CXCL8, ENO2, FABP3, FCN2, FGF2, FLT1, FOLR1, GDF15, GDI1, GDNF, GFAP, GOT1, HBA1, HTT, ICAM1, IFNG, IGF1R, IGFBP7, IL10, IL13, IL15, IL16, IL17A, IL18, IL1B, IL2, IL33, IL4, IL5, IL6, IL6R, IL7, IL9, KDR, KLK6, MAPT, MDH1, MME, MSLN, NEFH, NEFL, NGF, NPTX1, NPTX2, NPTXR, NPY, NRGN, PARK7, PDGFRB, PDLIM5, PGF, PGK1, POSTN, PRDX6, PSEN1, PTN, REST, RUVBL2, S100A12, S100B, SAA1, SFRP1, SFTPD, SLIT2, SMOC1, SNAP25, SNCA, SNCB, SOD1, SQSTM1, TAFA5, TARDBP, TEK, TIMP3, TNF, TREM1, TREM2, UCHL1, VCAM1, VEGFA, VEGFD, VGF, VSNL1, YWHAZ
